Source: Rummagene, which extracts columns of genes from supplementary tables. Genes are given as human symbols even where the study used another organism, and not in the table's order.

Genes (191): BCL2L11, CTNNB1, PTK2, TNFRSF12A, SIVA1, LGALS3, BCL2L10, ADD1, EREG, MADD, PLAT, BIRC3, BCL2L2, DDIT4, STK3, BTG3, AIFM3, ERBB3, MOAP1, CASP3, DNAJA1, NUPR1, RARA, WEE1, GSTM1, SMAD7, RNASEL, BCL2L1, DAPK3, CAV1, CASP7, TGFB2, FAS, SQSTM1, BCL10, PDCD4, P2RX7, JUN, SATB1, CASP2, DDIT3, CFLAR, MGMT, INHBA, RIPK3, BMP2, SC5D, IGFBP6, GPX4, LUM, AIFM1, ATF3, ETF1, MCL1, AVPR1A, GPX1, ERBB2, CDKN1A, PPP2R1B, CCNA1, WWOX, HSPB1, SAT1, MMP2, IER3, VDAC2, LGALS9, CLU, CASP9, FASLG, TAP1, BNIP3L, BMF, DCN, CASP6, BCAP31, CASP1, CASP4, APP, PPP1R13B, KRT18, DAB2IP, IFNGR1, KRT8, BAK1, ATM, CDK2, CYLD, GNA15, DYRK2, TOP2A, DAP, AEN, GADD45B, SPTAN1, BOK, ROCK1, BID, CCND1, CCND2, TNFSF10, NEDD9, GPX3, MLLT11, HMOX1, SKIL, IGF2R, PSEN2, DPYD, EP300, CTH, BBC3, RELA, PAK1, PLPPR4, RHOB, IFI16, LEF1, ENO2, DAP3, TMEM109, PRF1, LMNA, PEA15, BGN, CDC25B, PYCARD, PPP2R5B, DNM1L, TSPO, ANKH, BIK, GCH1, GUCY2D, ANXA1, CASP8, ISG20, RETSAT, TNF, XIAP, POLB, STK4, PDGFRB, DFFA, ATF4, PHLDA3, FDXR, EMP1, TGFBR3, PMAIP1, TP53BP2, SHISA5, TNFRSF1B, NEFH, PPP3R1, SLC20A1, CRADD, APAF1, EGR3, USP28, IRF1, DEDD2, E2F2, EBP, GADD45A, G0S2, PLCB2, BRCA1, TNFRSF21, DIABLO, SORT1, BAX, TIMP1, RHOT2, CREBBP, DNAJC3, SOD2, HMGB2, IFITM3, TXNIP, PPP2R5C, TIMP2, CDIP1, SNW1, TNFRSF1A, FEZ1, TIMP3, NFATC4, CDKN1B, BTG2, BRCA2
Column: DataSheet_1.xlsx-Sheet1-Apoptosis_Gene_List
Caption: repositories. The names of the repository/repositories and accession number(s) can be found in the article/**Supplementary material**  Click here for additional data file

Genes (36): NLRC4, NLRP3, NOD1, GSDMA, IL1B, NAIP, TNF, CASP5, IL18, CASP1, NLRP6, NLRP1, CASP4, TREM2, CASP8, GSDMB, APIP, NLRP9, GZMB, SCAF11, PYCARD, GSDME, ELANE, AIM2, NLRP2, NOD2, CASP3, PLCG1, TIRAP, GSDMC, GSDMD, ZBP1, DHX9, PRKACA, CASP6, GZMA
Column: DataSheet_1.xlsx-Sheet1-Pyroptosis_Gene_List
Caption: repositories. The names of the repository/repositories and accession number(s) can be found in the article/**Supplementary material**  Click here for additional data file

Genes (74): ALOX15, CTH, CS, AKR1C1, CHMP6, SLC39A14, SLC39A8, MAP1LC3A, CARS1, GCLC, TP53, SLC7A11, MAP1LC3C, NOX1, AKR1C3, ACSL4, STEAP3, HMOX1, COQ2, TXNRD1, GCLM, FDFT1, DPP4, SAT2, PRNP, FTL, CP, NFE2L2, TF, SAT1, AKR1C2, CYBB, GLS2, POR, CISD1, EMC2, SLC1A5, SLC38A1, SLC11A2, RPL8, BACH1, PCBP1, SLC40A1, FANCD2, HSPA5, GSS, SLC3A2, HMGCR, GCH1, ATG7, HSPB1, CBS, ACSL6, TFRC, FTH1, NCOA4, GPX4, ACSL5, ATP5MC3, CHMP5, ATG5, ACSL1, VDAC3, PHKG2, IREB2, MT1G, NOX4, LPCAT3, MAP1LC3B, ACSL3, VDAC2, CDKN1A, PCBP2, AIFM2
Column: DataSheet_1.xlsx-Sheet1-Ferroptosis_Gene_List
Caption: repositories. The names of the repository/repositories and accession number(s) can be found in the article/**Supplementary material**  Click here for additional data file

Paper: PMC9013882
